Gene lists read by software from the paper's tables and supplementary files (Rummagene). Names were converted to human gene symbols, whatever the organism studied; row order is not kept.

Genes (378): BACH2, IL10RB, MMP13, MIF, LPIN2, CCR4, AKT1, MUC5B, SELE, FGF10, FGFR3, IL12A, PRTN3, JAK2, RETN, TP53, TBK1, ADRB2, SAA4, CCL13, BCL2, HLA-A, IL37, IL13, IL6, OTULIN, ADIPOQ, CHUK, PRKCQ, MYD88, IL5, ANXA1, NR1H3, IL9, IL6ST, SEMA4D, SCGB1A1, MAPK1, CXCL1, F13A1, UBA1, RARRES2, VWF, C4A, ITGA6, CXCR4, CASP8, IRGM, NR3C1, MMP8, CHI3L1, TLR4, TNF, TNFRSF11B, TNFRSF1A, SFTPD, NFE2L2, NOS3, TIMP1, WAS, SLC9A3, MAPK8, AIRE, C4B, TRPV1, TNFSF11, TBX21, SERPINC1, NOS2, HMGB1, GNE, F2, LAMA3, C5, NLRP3, MUC7, IL23A, FCGR2B, CAT, IL1A, FASLG, IFNG, TNFAIP3, CCR6, NFKB1, IL4, DEFB4A, SOCS3, IL1B, CD40LG, MBL2, CTRC, BDNF, IL22, STING1, CYBC1, ICAM1, FCGR2A, COMP, PTPRC, CXCL12, SYK, PLA2G2A, APOE, IL36RN, DNASE1, TLR1, HLA-DPA1, CTLA4, NCF1, TNIP1, PSMB8, HAVCR2, PSMB4, IL17F, PTX3, ETS1, MAPK14, PLA2G7, LAMB3, MEFV, HFE, SERPINE1, C3, CD36, CSF2, ABCD1, IRF5, PPARG, IL1R1, BTNL2, HSD3B7, IRAK1, TLR9, CASP1, THBD, TTR, CD80, XIAP, KNG1, SELP, PIK3CD, MUC1, PIK3CG, TGFB1, VEGFA, HMOX1, RELA, EPCAM, COL7A1, ITGAM, ELANE, PRF1, RASGRP1, STAT4, CSF3, PPARA, SLPI, MMP3, CXCL9, SERPINB1, CCL3, ACE, LCN2, PLG, CIITA, SPP1, MST1, GPT, ABCB11, IKBKB, SAMHD1, ITGB2, NLRP1, CD40, IL17RA, ADAR, IL1RN, UBAC2, EPX, STAT3, PDCD1, SLC22A4, INAVA, CD163, F5, IL16, IL1RAPL2, TREX1, SAA1, CD4, FOXP3, IRF1, IL12B, AGER, CD14, PYCARD, MBTPS2, SERPINA1, ENG, PTGDR2, HLA-DQA1, TAC1, SLC37A4, COL17A1, NFKBIA, NPPB, IL4R, KRT7, RNASE3, CD28, ICOSLG, MMP9, CALCA, CASP3, GZMB, IKBKG, RIPK1, NR1H4, CD44, VDR, CD79A, NLRC4, LTA, LBP, HSPD1, IL33, NOD2, TNFSF12, ADAM17, CYBA, EGFR, MME, NCAM1, LACC1, INS, TRAF6, NFKB2, APOA1, POLA1, NOD1, KLRC4, CCL5, TCF4, IGF1, CD274, VCAM1, DNASE1L3, FLG, CCL2, ALOX15, CCL4, TNFSF4, CR2, EDN1, GPR35, PRKCD, CASR, F2RL1, LPL, TLR2, SIRT1, ACKR2, F3, PTGS1, JAK1, CCL11, HLA-DQB1, ITGB4, IL2RB, PIK3CA, SPINK1, IL2, ABCB1, FAS, TLR3, CD55, IL10RA, CSF1, HLA-G, HLA-DRB1, LAMC2, SREBF1, SH2D1A, CCR5, PRSS1, PADI4, CD86, CCL20, ALB, S100A12, ATG16L1, ARPC1B, MMEL1, SERPINA3, PTPN22, IRF3, CD8A, PLAT, PTGS2, ALOX5, LTF, FGFR2, LEP, NCF2, IL2RA, FERMT1, CXCL10, TF, NLRP12, HAMP, IL15, LRP1, ADA2, ILRUN, CAPN5, PON1, TSLP, CXCR2, BPI, JUN, STAT1, CTSG, CX3CR1, MPO, SOCS1, CASP10, HLA-B, UBE2L3, IFNGR1, SELL, SFTPC, TNFAIP6, MMP1, CCR1, MVK, PLCG2, TERT, CXCL8, HLA-DPB1, FCGR3B, CTNNB1, HIF1A, HP, POU2AF1, NCF4, CYBB, CP, CRP, IL21, IFIH1, PSTPIP1, CCR7, S100A9, IL10, CXCL2, NAMPT, TNFSF13B, S100A8, IFNA1, CCR3, CFTR, IL18, ABCB4, MMP2, TNFSF15, CD244, IL23R, IL6R, ERAP1, NR1H2, CARD8, CX3CL1, FADD, TNFRSF1B, IL17A, IL12RB1, CXCR3
Column: Table_3.xlsx-Sheet1-Table_S3_The_informations_of_403_IRGs
Caption: A total of 403 IRGs were obtained from GeneCards database (**Supplementary Table 3**)  Click here for additional data file

Paper: PMC9648357
